Gene lists read by software from the paper's tables and supplementary files (Rummagene). Names were converted to human gene symbols, whatever the organism studied; row order is not kept.

Genes (18): BCL11A, CTCF, EGR1, GABPA, JUN, JUND, MAX, NANOG, POU5F1, RAD21, RFX5, SIX5, SRF, STAT1, TCF12, USF1, USF2, YY1
Column: Data_Sheet_1.docx-0-TF; Data_Sheet_1.docx-1-TF; Data_Sheet_1.docx-3-TF
Caption: are obtained from JASPAR and Factorbook. The IDs of these PWMs are summarized in **Supplementary Table S1**  Click here for additional data file

Paper: PMC8458901
